Paper: PMC6201222
Gene lists read by software from the paper's tables and supplementary files (Rummagene). Names were converted to human gene symbols, whatever the organism studied; row order is not kept.

Column: JCMM-22-5753-s001.docx-2-Antibody
Caption: (siRNA) sequence against SFMBT2 (si‐SFMBT2) or a scrambled (negative control) siRNA (si‐NC) sequence (Table **S1**)  Click here for additional data file
Genes (7): ADAMTS4 COL2A1 GAPDH MMP13 MMP3 SFMBT2 SOX9
